Paper: PMC12219841
Source: Rummagene, which extracts columns of genes from supplementary tables. Genes are given as human symbols even where the study used another organism, and not in the table's order.

Column: 43856_2025_975_MOESM9_ESM.xlsx-Supplementary_Table_1-Genes_that_undergo_significant_change_following_MeCP2_knockdown_compared_to_control
Genes (66): MTR, MPRIP, EFS, EPS8, AKT1S1, SLC25A46, SLC37A2, ZMYND10, MOGAT1, UQCRC1, GDPD1, GOLGA5, MYSM1, TCTN1, ACTR3, NFS1, TARBP1, PRXL2B, ADCK1, CYP26A1, GLRX, NUP210, SLC25A40, MOB2, GLIS2, GGH, IFT22, CLN6, TRIM72, HEBP2, ABTB1, KANSL1, CEP68, THOC3, SCRN2, POLR1H, UBQLN4, HUS1, TIGAR, NTAN1, NFKBIE, DDHD2, ABI1, ZFP64, ETFDH, ABHD17B, SLC41A1, SLC25A32, FTSJ1, NDUFS7, METTL23, HMG20A, NEK6, MOSPD1, HSPB1, KCTD2, NHERF1, SLC35A4, PAOX, LONRF1, SUCLA2, TMEM40, CLK2, CFAP299, CCDC160, SSH3
